Gene lists read by software from the paper's tables and supplementary files (Rummagene). Names were converted to human gene symbols, whatever the organism studied; row order is not kept.

Genes (1150): AADAT, AARS2, AASS, ABAT, ABCA13, ABCA9, ABCB10, ABCB6, ABCB7, ABCB8, ABCB9, ABCD1, ABCD2, ABCD3, ABCF2, ABHD10, ABHD11, ACAA1, ACAA2, ACACA, ACACB, ACAD10, ACAD11, ACAD8, ACAD9, ACADL, ACADM, ACADS, ACADSB, ACADVL, ACAT1, ACCS, ACLY, ACO1, ACO2, ACOT13, ACOT2, ACOT7, ACOT9, ACOX1, ACOX3, ACP6, ACSF2, ACSF3, ACSL1, ACSL4, ACSL6, ACSM1, ACSM2A, ACSM3, ACSM5, ACSS1, ACSS3, ACYP2, ADCK1, ADCK2, ADCK5, ADHFE1, AFG1L, AFG3L2, AGK, AGMAT, AGPAT5, AGR2, AGXT, AGXT2, AHCYL1, AIFM1, AIFM2, AIFM3, AK2, AK3, AK4, AKAP1, AKAP10, AKR1B10, AKR7A2, ALAS1, ALAS2, ALDH18A1, ALDH1B1, ALDH1L1, ALDH1L2, ALDH2, ALDH3A2, ALDH4A1, ALDH5A1, ALDH6A1, ALDH7A1, ALDH9A1, ALKBH1, ALKBH3, ALKBH7, AMACR, AMT, ANGEL2, APEX2, APOO, APOOL, ARF5, ARG2, ARL2, ARMC10, ARMS2, ASAH2, ATAD1, ATAD3A, ATAD3B, ATIC, ATP10D, ATP23, ATP5F1A, ATP5F1B, ATP5F1C, ATP5F1D, ATP5F1E, ATP5IF1, ATP5MC1, ATP5MC2, ATP5MC3, ATP5ME, ATP5MF, ATP5MF-PTCD1, ATP5MG, ATP5MJ, ATP5MK, ATP5PB, ATP5PD, ATP5PF, ATP5PO, ATPAF1, ATPAF2, ATXN2, AUH, AURKAIP1, BAD, BAK1, BAX, BCAT2, BCKDHA, BCKDHB, BCKDK, BCL2, BCL2L1, BCL2L13, BCL2L2, BCS1L, BDH1, BID, BLOC1S1, BLTP2, BNIP3, BNIP3L, BOLA1, BOLA3, BPHL, C15orf40, C15orf61, C1QBP, C2orf69, C5orf63, C6orf136, C8orf82, CA5A, CA5B, CARS2, CASP8, CAT, CBR3, CBR4, CCDC127, CCDC51, CCDC90B, CCT7, CDC25C, CEP89, CHCHD1, CHCHD10, CHCHD2, CHCHD3, CHCHD4, CHCHD5, CHCHD6, CHCHD7, CHDH, CHPT1, CISD1, CISD2, CISD3, CKMT1A, CKMT1B, CKMT2, CLIC4, CLPB, CLPP, CLPX, CLYBL, CMC1, CMC2, CMC4, CMPK2, COA1, COA3, COA4, COA5, COA6, COA7, COA8, COASY, COMT, COMTD1, COQ10A, COQ10B, COQ2, COQ3, COQ4, COQ5, COQ6, COQ7, COQ8A, COQ8B, COQ9, COX10, COX11, COX14, COX15, COX16, COX17, COX18, COX19, COX20, COX4I1, COX4I2, COX5A, COX5B, COX6A1, COX6A2, COX6B1, COX6B2, COX6C, COX7A1, COX7A2, COX7A2L, COX7B, COX7C, COX8A, COX8C, COXFA4, COXFA4L3, CPOX, CPS1, CPT1A, CPT1B, CPT1C, CPT2, CRAT, CRLS1, CROT, CRY1, CRYZ, CS, CYB5A, CYB5B, CYB5R2, CYB5R3, CYC1, CYCS, CYP11A1, CYP11B2, CYP24A1, CYP27A1, CYP27B1, D2HGDH, DAP3, DARS2, DBI, DBT, DCAKD, DCXR, DDAH1, DDX28, DECR1, DELE1, DEPP1, DGLUCY, DGUOK, DHCR24, DHODH, DHRS1, DHRS4, DHRS7B, DHRSX, DHTKD1, DHX30, DIABLO, DLAT, DLD, DLST, DMAC2, DMAC2L, DMGDH, DMPK, DNA2, DNAJA3, DNAJC11, DNAJC15, DNAJC19, DNAJC28, DNAJC30, DNAJC4, DNLZ, DNM1L, DTYMK, DUS2, DUSP26, DUT, EARS2, ECH1, ECHDC1, ECHDC2, ECHDC3, ECHS1, ECI1, ECI2, ECSIT, EEFSEC, EFHD1, EHHADH, ELAC2, EMC2, ENDOG, EPHX2, ERAL1, ETFA, ETFB, ETFDH, ETFRF1, ETHE1, EXOG, FABP1, FAHD1, FAHD2A, FAM162A, FAM185A, FARS2, FASN, FASTK, FASTKD1, FASTKD2, FASTKD3, FASTKD4, FASTKD5, FBXL4, FDPS, FDX1, FDX2, FDXR, FECH, FH, FHIT, FIS1, FKBP10, FKBP8, FLAD1, FOXRED1, FPGS, FTH1, FTMT, FUNDC1, FUNDC2, FXN, GADD45GIP1, GAPDH, GATB, GATC, GATD3, GATM, GCAT, GCDH, GCSH, GDAP1, GFER, GFM1, GFM2, GHITM, GK, GLDC, GLOD4, GLRX2, GLRX5, GLS, GLS2, GLUD1, GLYAT, GLYCTK, GNG5, GOLPH3, GOT2, GPAM, GPD2, GPI, GPT2, GPX1, GPX4, GRHPR, GRPEL1, GRPEL2, GRSF1, GSR, GSTK1, GSTO1, GSTZ1, GTPBP10, GTPBP3, GTPBP6, GUF1, GUK1, HADH, HADHA, HADHB, HAGH, HAO2, HARS2, HCCS, HDHD3, HDHD5, HEBP1, HEMK1, HIBADH, HIBCH, HIGD1A, HIGD2A, HINT1, HINT2, HINT3, HK1, HK2, HMBS, HMGCL, HMGCS2, HOGA1, HSCB, HSD17B10, HSD17B4, HSD17B8, HSDL1, HSDL2, HSPA9, HSPB7, HSPD1, HSPE1, HTATIP2, HTRA2, IARS2, IBA57, IDE, IDH1, IDH2, IDH3A, IDH3B, IDH3G, IDI1, IFI27, IMMP1L, IMMP2L, IMMT, ISCA1, ISCA2, ISCU, ISOC2, IVD, KARS1, KGD4, KIF1B, KMO, KRT5, KYAT3, L2HGDH, LACTB, LACTB2, LAMC1, LAP3, LARS2, LDHAL6B, LDHB, LDHD, LETM1, LETM2, LETMD1, LIAS, LIPT1, LIPT2, LONP1, LONP2, LRPPRC, LYPLA1, LYPLAL1, LYRM1, LYRM2, LYRM4, LYRM7, LYRM9, MACROD1, MALSU1, MAOA, MAOB, MARS2, MAVS, MCAT, MCCC1, MCCC2, MCEE, MCRIP2, MCU, MCUB, MCUR1, MDH1, MDH2, ME1, ME2, ME3, MECR, METAP1D, METTL15, METTL17, METTL5, METTL8, MFF, MFN1, MFN2, MGARP, MGME1, MGST1, MGST3, MICOS10, MICOS13, MICU1, MICU2, MIEF1, MIMS1, MIMS2, MIPEP, MISO1, MIX23, MLH1, MLYCD, MMAB, MMACHC, MMADHC, MMUT, MOCS1, MPC1, MPC1L, MPC2, MPST, MPV17, MPV17L, MPV17L2, MRM1, MRM2, MRM3, MRPL1, MRPL10, MRPL11, MRPL12, MRPL13, MRPL14, MRPL15, MRPL16, MRPL17, MRPL18, MRPL19, MRPL2, MRPL20, MRPL21, MRPL22, MRPL23, MRPL24, MRPL27, MRPL28, MRPL3, MRPL30, MRPL32, MRPL33, MRPL34, MRPL35, MRPL36, MRPL37, MRPL38, MRPL39, MRPL4, MRPL40, MRPL41, MRPL42, MRPL43, MRPL44, MRPL45, MRPL46, MRPL47, MRPL48, MRPL49, MRPL50, MRPL51, MRPL52, MRPL53, MRPL54, MRPL55, MRPL57, MRPL58, MRPL9, MRPS10, MRPS11, MRPS12, MRPS14, MRPS15, MRPS16, MRPS17, MRPS18A, MRPS18B, MRPS18C, MRPS2, MRPS21, MRPS22, MRPS23, MRPS24, MRPS25, MRPS26, MRPS27, MRPS28, MRPS30, MRPS31, MRPS33, MRPS34, MRPS35, MRPS5, MRPS6, MRPS7, MRPS9, MRRF, MRS2, MSRA, MSRB2, MSRB3, MT-ATP6, MT-ATP8, MT-CO1, MT-CO2, MT-CO3, MT-CYB, MT-ND1, MT-ND2, MT-ND3, MT-ND4, MT-ND4L, MT-ND5, MT-ND6, MTCH1, MTCH2, MTCP1, MTERF1, MTERF2, MTERF3, MTERF4, MTFMT, MTFP1, MTFR1, MTFR1L, MTG1, MTG2, MTHFD1, MTHFD1L, MTHFD2, MTHFD2L, MTHFS, MTIF2, MTIF3, MTO1, MTPAP, MTRES1, MTRF1, MTRF1L, MTRFR, MTX1, MTX2, MUL1, MUTYH, MYG1, NADK2, NAGS, NARS2, NAXD, NAXE, NBR1, NCEH1, NCOA4, NDUFA1, NDUFA10, NDUFA11, NDUFA12, NDUFA13, NDUFA2, NDUFA3, NDUFA5, NDUFA6, NDUFA7, NDUFA8, NDUFA9, NDUFAB1, NDUFAF1, NDUFAF2, NDUFAF3, NDUFAF4, NDUFAF5, NDUFAF6, NDUFAF7, NDUFAF8, NDUFB1, NDUFB10, NDUFB11, NDUFB2, NDUFB3, NDUFB4, NDUFB5, NDUFB6, NDUFB7, NDUFB8, NDUFB9, NDUFC1, NDUFC2, NDUFS1, NDUFS2, NDUFS3, NDUFS4, NDUFS5, NDUFS6, NDUFS7, NDUFS8, NDUFV1, NDUFV2, NDUFV3, NEU4, NFS1, NFU1, NGRN, NIF3L1, NIPSNAP1, NIPSNAP2, NIPSNAP3A, NIPSNAP3B, NIT1, NIT2, NLN, NLRX1, NME3, NME4, NME6, NMNAT3, NNT, NOA1, NRDC, NSUN3, NSUN4, NT5C, NT5DC2, NT5DC3, NT5M, NTHL1, NUBPL, NUCB2, NUDT13, NUDT19, NUDT2, NUDT5, NUDT6, NUDT8, NUDT9, OAT, OBSCN, OCIAD1, OCIAD2, OGDH, OGDHL, OGG1, OMA1, OPA1, OPA3, OSBPL1A, OSGEPL1, OTC, OXA1L, OXCT1, OXLD1, OXNAD1, OXR1, OXSM, P4HB, PABPC5, PACSIN2, PAICS, PAK5, PAM16, PANK2, PARK7, PARL, PARS2, PC, PCBD2, PCCA, PCCB, PCK2, PDE12, PDF, PDHA1, PDHA2, PDHB, PDHX, PDK1, PDK2, PDK3, PDK4, PDP1, PDP2, PDPR, PDSS1, PDSS2, PET100, PET117, PEX11B, PGAM5, PGS1, PHB1, PHB2, PHYH, PI4KA, PICK1, PIF1, PINK1, PISD, PITRM1, PKLR, PLGRKT, PLPBP, PMAIP1, PMPCA, PMPCB, PNPLA8, PNPO, PNPT1, POLDIP2, POLG, POLG2, POLRMT, PPA2, PPIF, PPM1K, PPOX, PPTC7, PPWD1, PRDX2, PRDX3, PRDX4, PRDX5, PRDX6, PRELID1, PRELID2, PRELID3A, PRELID3B, PREPL, PRODH, PRODH2, PRORP, PRSS35, PRXL2A, PSMA6, PSTK, PTCD1, PTCD2, PTCD3, PTGES2, PTGR3, PTPMT1, PTPN4, PTRH1, PTRH2, PTS, PUS1, PUSL1, PXMP2, PXMP4, PYCR1, PYCR2, PYURF, QDPR, QRSL1, QTRT1, RAB11FIP5, RAB24, RAB32, RAB35, RAB5IF, RARS1, RARS2, RBFA, RCC1L, RCN2, RDH11, RDH13, RDH14, RECQL4, REXO2, RFK, RHOT1, RHOT2, RIDA, RMDN1, RMDN3, RMND1, RNASEH1, ROMO1, RPIA, RPL10A, RPL34, RPL35A, RPS14, RPS15A, RPS18, RPUSD3, RPUSD4, RSAD1, RTN4IP1, SAMM50, SARDH, SARS2, SCCPDH, SCO1, SCO2, SCP2, SDHA, SDHAF1, SDHAF2, SDHAF3, SDHAF4, SDHB, SDHC, SDHD, SDR39U1, SDSL, SECISBP2, SELENOO, SERAC1, SERHL2, SETD9, SFXN1, SFXN2, SFXN3, SFXN4, SFXN5, SHMT1, SHMT2, SIRT3, SIRT4, SIRT5, SLC16A1, SLC16A11, SLC16A7, SLC22A4, SLC25A1, SLC25A10, SLC25A11, SLC25A12, SLC25A13, SLC25A14, SLC25A15, SLC25A16, SLC25A17, SLC25A18, SLC25A19, SLC25A20, SLC25A21, SLC25A22, SLC25A23, SLC25A24, SLC25A25, SLC25A26, SLC25A27, SLC25A28, SLC25A29, SLC25A3, SLC25A30, SLC25A31, SLC25A32, SLC25A33, SLC25A34, SLC25A35, SLC25A36, SLC25A37, SLC25A38, SLC25A39, SLC25A4, SLC25A40, SLC25A41, SLC25A42, SLC25A43, SLC25A44, SLC25A45, SLC25A46, SLC25A47, SLC25A48, SLC25A5, SLC25A51, SLC25A53, SLC25A6, SLC30A6, SLC30A9, SLC37A4, SLIRP, SMDT1, SNAP29, SND1, SOD1, SOD2, SPATA19, SPATA20, SPG7, SPR, SPRYD4, SPTLC2, SQOR, SSBP1, STAR, STARD7, STOM, STOML1, STOML2, STX17, SUCLA2, SUCLG1, SUCLG2, SUGCT, SUOX, SUPV3L1, SURF1, SYNJ2BP, TACO1, TAMM41, TARS1, TARS2, TCAIM, TCHP, TCIRG1, TDRKH, TEFM, TFAM, TFB1M, TFB2M, THEM4, THG1L, THNSL1, TIMCC, TIMM10, TIMM10B, TIMM13, TIMM17A, TIMM17B, TIMM21, TIMM22, TIMM23, TIMM29, TIMM44, TIMM50, TIMM8A, TIMM8B, TIMM9, TIMMDC1, TK2, TKT, TMBIM4, TMEM11, TMEM126A, TMEM126B, TMEM143, TMEM14C, TMEM177, TMEM186, TMEM205, TMEM65, TMEM70, TMLHE, TOMM20, TOMM22, TOMM34, TOMM40, TOMM40L, TOMM5, TOMM6, TOMM7, TOMM70, TOP1MT, TOP3A, TPI1, TRAP1, TRIAP1, TRIT1, TRMT1, TRMT10C, TRMT11, TRMT2B, TRMT61B, TRMU, TRNT1, TRUB2, TSFM, TSPO, TST, TSTD1, TSTD3P, TTC19, TUBB3, TUFM, TXN2, TXNDC12, TXNRD1, TXNRD2, TYSND1, UCP1, UCP2, UCP3, UNG, UQCC1, UQCC2, UQCC4, UQCR10, UQCR11, UQCRB, UQCRC1, UQCRC2, UQCRFS1, UQCRH, UQCRQ, VARS2, VDAC1, VDAC2, VDAC3, VWA8, WARS2, WDR81, XPNPEP3, YARS2, YBEY, YME1L1
Column: mmc2.xlsx-Mitochondria-Mitochondrial_genes_defined_by_the_MitoCarta2_0
Caption: These are the genes present in the targeted list of genes specific for mitochondria (**Table S1**)  Table S1. Mitochondrial Gene Defined by the MitoCarta2.0, Related to Figure 1

Genes (602): AATF, ABCF1, ABRAXAS1, ACAT2, ACSL4, ADNP, ADSL, AGPAT5, AHCY, AHCYL1, AIFM1, AIMP2, AIP, AIRIM, ALDH7A1, ALKBH3, AMOT, AMZ2, ANGPT1, ANP32A, ANXA2, AP1S2, AP3B1, APEX1, APLP2, APOO, APRT, ARF1, ARFGEF2, ARPC5, ARPP19, ASAP1, ASPH, ATG3, ATIC, ATP11C, ATP5F1B, ATP5F1E, ATP5MC2, AURKA, BCAT1, BCCIP, BEX5, BMP7, BMS1, BRD4, BRD7, BRI3, BTAF1, BTF3, BZW2, C11orf58, C1QBP, C1orf52, C2orf15, CACYBP, CALM1, CALR, CALU, CANX, CARS2, CASK, CBS, CCDC137, CCDC160, CCT2, CCT3, CCT4, CCT5, CCT6A, CCT8, CD81, CDH7, CDK12, CDK6, CEBPG, CECR2, CEMIP2, CEP250, CHCHD2, CHCHD3, CHD1, CHD4, CHD6, CHMP4B, CHORDC1, CLIC4, CLTA, CNBP, CNN3, CNPY1, CNTN4, CPNE1, CPSF2, CRABP1, CRABP2, CSE1L, CSNK1G3, CTBP2, CTNNBL1, CTPS1, CTPS2, CYC1, DCP2, DCTPP1, DDX1, DDX17, DDX18, DDX21, DDX27, DDX42, DDX5, DECR1, DHX9, DIDO1, DLG3, DLGAP4, DNAJA1, DNMT1, DNTTIP1, DPM1, DPPA4, DSP, DTX4, DTYMK, DYNC2I2, DYNLRB1, EBNA1BP2, EDF1, EEF2, EFNB1, EFNB2, EHMT2, EIF1, EIF2S2, EIF2S3, EIF2S3B, EIF3A, EIF3B, EIF3D, EIF3J, EIF3K, EIF3M, EIF4G1, EIF6, ELOVL2, ELOVL6, EMC4, EML4, EN1, ENOX2, EPB41, EPB41L2, EPHA4, EPHA7, ERGIC3, FABP7, FAM216A, FAM217B, FAM89A, FDPS, FERMT2, FGD4, FGF10, FGF13, FGF17, FGF18, FGFBP3, FHL1, FHOD3, FKBP5, FREM1, FSTL1, FTL, FZD2, G3BP2, GCAT, GHITM, GID8, GIGYF2, GJA1, GLRX3, GMPS, GNAS, GNL3, GNPDA1, GNPNAT1, GOT2, GPALPP1, GPATCH4, GREB1L, GRIPAP1, GSPT1, GSS, GTF2H5, GTF3C4, H1-10, H1-2, H1-3, H1-4, H2AC14, H2BC14, H3-3B, HDGF, HDLBP, HES5, HINT1, HINT2, HM13, HMGA1, HMGN1, HMGN2, HNRNPA2B1, HNRNPD, HNRNPF, HNRNPH3, HNRNPM, HNRNPU, HOXB2, HPRT1, HS6ST2, HSBP1, HSP90AA1, HSP90AB1, HSP90B1, HSPA4, HSPA8, HSPA9, HSPD1, HSPH1, HTATSF1, HUNK, HYOU1, IARS1, IARS2, IFI44, IFI44L, IGBP1, IGDCC3, IGF2BP1, IGFBP2, ILF3, IMMT, IMPACT, IPO5, IPO7, ISM1, ITCH, ITSN1, JAG1, JMJD1C, KDM1A, KDM5B, KIF2A, KNOP1, LAMB1, LAPTM4B, LARP4, LARS1, LAS1L, LDHA, LDHB, LHFPL2, LIN28A, LMO3, LRIF1, LRIG3, LRPPRC, LSM14B, LSM4, LTV1, LUZP1, M6PR, MANBAL, MAP3K13, MAP7D3, MCM3, MDC1, MDN1, MED18, MEIS1, MEIS2, MEOX1, METAP2, METRN, MGST1, MLLT6, MME, MMGT1, MORF4L2, MOSPD1, MRGBP, MRPL13, MRPL32, MRPS15, MRPS21, MRPS25, MRPS26, MT-ATP8, MT-CYB, MT-ND4L, MYCN, MYH10, NACA, NAP1L1, NASP, NBPF1, NCBP2, NCOA6, NDUFB9, NDUFS5, NDUFS6, NEFL, NELFCD, NES, NETO2, NFIA, NFIB, NICOL1, NKX2-8, NLRP2, NOL11, NOLC1, NOP14, NOP53, NOP56, NPC2, NR2F1, NR6A1, NRIP1, NUCLEOLIN, NUDC, NUDCD1, NUDT2, NUFIP2, OLA1, OSBPL1A, PA2G4, PABIR2, PABPC4, PAICS, PAK2, PAPOLA, PAPPA, PARK7, PARP1, PCM1, PDCD11, PDCD5, PDRG1, PEBP1, PFDN4, PHB1, PHF20, PHF6, PIR, PITPNB, PJA1, PKIB, PKIG, PLIN2, PLP1, PLS3, PLXNA2, PNO1, POLA1, POLR2B, POU3F2, POU3F3, PPAT, PPID, PRDX1, PRDX4, PRKDC, PRMT8, PRPF6, PRRC2C, PRTG, PSMA3, PSMA4, PSMA7, PSMB1, PSMB7, PSMD2, PSMD4, PSMD8, PTCD3, PTGES3, PTPN1, PTX3, PUM3, PUS7, PYM1, QPRT, RAB10, RAB1A, RAB5IF, RABEPK, RACK1, RAE1, RAI14, RALBP1, RALY, RANBP1, RARS1, RBBP7, RBM39, RBMX, RCN1, RGS10, RIDA, RIOK2, RIPOR2, ROMO1, RPL10A, RPL11, RPL12, RPL13, RPL13A, RPL14, RPL18, RPL19, RPL22, RPL3, RPL35A, RPL36, RPL36AL, RPL37, RPL37A, RPL39L, RPL4, RPL5, RPL7A, RPL8, RPLP0, RPLP1, RPLP2, RPN2, RPS12, RPS13, RPS15A, RPS16, RPS19, RPS21, RPS23, RPS24, RPS5, RPS6, RPS8, RRP12, RRP1B, RSL1D1, RSRP1, RTF2, RTRAF, RUVBL1, S1PR3, SACS, SAFB, SALL4, SAT1, SCAND1, SCML2, SDAD1, SERINC3, SINHCAF, SLC25A3, SLC30A9, SLIRP, SMARCA1, SMARCA5, SMARCC1, SMG6, SMOC1, SMU1, SNAP23, SNRNP48, SNRPD1, SNRPD3, SNRPF, SOD1, SORBS2, SPAG9, SPINK5, SPTLC1, SREK1, SRP54, SRPK1, SRRT, SRSF3, SSB, SSBP1, SSR3, SSRP1, STAU1, STIP1, STK24, STK26, STK4, STOML2, SUGT1, SYAP1, SYT4, TAF10, TAF9, TARS1, TASOR2, TCEAL1, TCEAL2, TCEAL4, TCF7L2, TCP1, TEX30, TGIF2, THOC7, TIAL1, TIAM1, TIMCC, TIMELESS, TIMMDC1, TIMP1, TKT, TMEM106C, TMEM158, TMEM258, TMX1, TNFAIP2, TOMM20, TOMM34, TOMM70, TOP1, TOX3, TP53RK, TPD52L2, TPM2, TPM3, TPM4, TPT1, TRABD2A, TRAP1, TRIAP1, TRIM71, TRMT6, TSPAN18, TSR1, TXLNG, TXNL1, TXNL4A, TXNRD1, UBA2, UBAP2, UBB, UBE2C, UBE2N, UBE2Q1, UBE2V1, UBE3A, UMPS, UQCC2, URI1, USP14, USP51, USP7, USP9X, UTP14A, VAPB, VBP1, VCAN, VCL, VCP, VDAC1, VPS36, WASF3, WDR12, WDR36, WDR43, XPOT, XRCC5, XRCC6, YBX3, YWHAB, YWHAE, ZBTB21, ZC3H14, ZC3H18, ZCCHC7, ZFR, ZMYND8, ZNF121, ZNF217, ZNF24, ZNF280C, ZNF300, ZNF439, ZNF506, ZNF528, ZNF594, ZNF595, ZNF608, ZNF706, ZNF726, ZNF93
Column: mmc3.xlsx-All_Genome-Differentially_expressed_genes_identified_when_comparing_LRRK2-WT_and_LRRK2-G2019S
Caption: at days 0, 10, 14, and 42 were, respectively, 619, 531, 318, and 1,637 (**Table S2**)  Table S2. Differentially Expressed Genes Identified When Comparing LRRK2-WT and LRRK2-G2019S, Related to Figure 1

Genes (504): ACAT2, ADARB2, ADGRG1, ADGRL2, ADH5, AFAP1, AFF4, AHCY, AIFM1, AKAP9, ALDH7A1, AMER2, ANK2, ANK3, ANKRD12, ANKRD36C, ANP32A, AP1S2, APC, APC2, APOO, ARL4A, ASPM, ASXL3, ATP11C, ATP5F1E, ATP5MC2, ATP5ME, B3GAT1, BCCIP, BCL11B, BEX5, BIRC5, BLCAP, BMPR2, BOC, BRWD1, BTF3, BTG2, BUB1B, CA2, CACNA1E, CACNG8, CALY, CBX3, CCDC160, CCDC88A, CCN1, CCN2, CCNA2, CCNB1, CCNB1IP1, CD200, CD63, CDC25C, CDCA7L, CDK1, CDK2, CDK5R1, CDK6, CELF2, CELF4, CELF5, CENPE, CENPF, CENPH, CENPU, CEP170, CFAP20, CHAF1A, CHCHD2, CHD5, CHL1, CIAO2A, CKAP2L, CLK1, CLSPN, CNBP, CNN3, CNPY1, COX4I1, CPEB4, CRABP2, CSE1L, CTNNAL1, CXXC5, CYB5B, CYCS, DBI, DCAF13, DCLK1, DDC, DEK, DNER, DNTTIP1, DPM1, DPPA4, DST, DTX4, EEF1A1, EIF2S2, EIF2S3, EIF2S3B, EIF3E, EIF3I, EIF3L, ELAVL4, EN1, EN2, ENO1, ENOX2, ENPP2, EPHA4, EPHA7, ERGIC3, ESCO2, FAM32A, FANCI, FAT4, FAU, FBXO32, FGF13, FGFBP3, FGFR2, FKBP3, FLRT3, FNBP1L, FRZB, FSIP2, FTH1, GAD1, GAP43, GAPDH, GATAD2A, GNAO1, GNAS, GNG5, GPM6A, GRIA2, GRIA4, GRID2, GRIN2B, GSE1, GSTP1, GTF3C6, H1-10, H1-5, H2AZ1, H4C3, HDGF, HELLS, HES5, HMGA1, HMGA2, HMGB2, HMGB3, HMGN2, HNRNPA1, HNRNPA2B1, HNRNPAB, HNRNPD, HNRNPDL, HNRNPK, HNRNPM, HOXA2, HS6ST2, HSPD1, IDH1, IGBP1, IGDCC3, IGF2BP1, IGF2BP3, IGFBP2, INA, IRX3, IRX5, KCNJ6, KIDINS220, KIF11, KIF15, KIF1A, KIF3A, KIF4A, KIF5A, KLHL14, KNOP1, KPNA2, LAMA1, LAMP5, LDHB, LHX1, LIN28B, LMO3, LSM3, LTBP1, LYPD1, MACF1, MAD2L1, MAP1B, MAP2, MAP3K13, MAPT, MARCKSL1, MBNL3, MCM3, MDK, MEGF9, METRN, MKI67, MND1, MRPL11, MRPS21, MT-CO1, MT-CO2, MT-CO3, MTSS1, MTTP, MTURN, MYBL2, MYCN, MYT1L, NACA, NAP1L1, NAP1L3, NASP, NCAM1, NCAN, NCAPD2, NDC80, NDNF, NDUFA2, NELFCD, NENF, NES, NEXMIF, NFIA, NFIB, NHP2, NMU, NOP53, NPM1, NR2F1, NR2F2, NRCAM, NRP2, NRXN1, NRXN2, NSG1, NSG2, NUCLEOLIN, NUF2, NUSAP1, OPRK1, OPTN, ORC6, PABPC1, PAG1, PAICS, PARK7, PARP1, PAX3, PAX5, PAX6, PAX7, PAX8, PBK, PCDH18, PCDHA12, PCDHA4, PCLO, PCNA, PCP4, PCSK1N, PDCD5, PDE4DIP, PDIA6, PDPN, PDZRN4, PEBP1, PHF6, PHLDA1, PID1, PKIB, PKM, PLIN2, PLXNC1, POLA1, POU2F2, POU3F3, POU6F2, PPDPF, PPFIA2, PPIA, PRDX2, PRDX4, PRDX6, PRKDC, PRR11, PRSS23, PRTG, PSAT1, PTPRO, PTPRZ1, QPRT, RAB13, RACK1, RAD51AP1, RAE1, RALY, RAN, RANBP1, RBBP7, RBFOX3, RBM3, RBM39, RBMX, RCC2, RCN1, RCN2, REEP1, REV3L, RGS20, ROBO2, ROMO1, RPL10, RPL11, RPL12, RPL13, RPL13A, RPL14, RPL15, RPL17, RPL18, RPL19, RPL22, RPL23, RPL23A, RPL26, RPL27, RPL27A, RPL28, RPL29, RPL3, RPL30, RPL31, RPL32, RPL34, RPL35, RPL35A, RPL36, RPL36AL, RPL37, RPL37A, RPL38, RPL39, RPL4, RPL41, RPL5, RPL6, RPL7A, RPL8, RPL9, RPLP0, RPLP1, RPLP2, RPRML, RPS11, RPS12, RPS13, RPS14, RPS15, RPS15A, RPS16, RPS18, RPS19, RPS2, RPS20, RPS21, RPS23, RPS24, RPS25, RPS27, RPS27A, RPS28, RPS29, RPS3, RPS3A, RPS4X, RPS5, RPS6, RPS7, RPS8, RPS9, RPSA, RPSA2, RTN1, RTRAF, SALL4, SAMD8, SARAF, SCAND1, SCD, SCG3, SCN1A, SCN3A, SCN3B, SCRG1, SCUBE3, SDC2, SEMA6A, SENP7, SERBP1, SERF2, SET, SFRP2, SH3BP5, SINHCAF, SLC25A6, SLC6A5, SLF1, SLIRP, SMARCA1, SMARCC1, SMC2, SMC4, SMOC1, SNRPB, SNRPD1, SNRPD2, SNRPE, SNRPF, SNRPG, SORBS2, SOX11, SOX2, SOX3, SOX4, SPARC, SPC25, SPRY1, SPTBN1, SRP14, SRSF3, SRSF7, SRSF9, STK26, STMN2, STMN4, STXBP1, SUCLG2, SYAP1, SYNE1, SYT13, SYTL2, TACC3, TAGLN3, TANC2, TCEAL2, TCF7L1, TENT5A, TERF2IP, TET2, TGIF2, TIMELESS, TKT, TLE4, TMEM123, TMEM158, TMEM258, TMOD2, TMSB4X, TMX4, TNFAIP2, TOP2A, TPI1, TPX2, TRA2B, TSPAN18, TTC3, TUBA1B, TUBB, TUBB2A, TUBB2B, TYMS, UBA52, UBB, UBE2C, UQCR10, UTP14A, VCAN, VIM, WSB1, XRCC6, YAP1, ZCCHC7, ZFP36L1, ZMIZ1, ZNF280D, ZNF37A, ZNF439, ZNF506, ZNF608, ZNF793, ZNF91
Column: mmc3.xlsx-All_Genome-Unnamed_1

Paper: PMC6522948 (part 1 of 2)
